Paper: PMC9204093
Gene lists read by software from the paper's tables and supplementary files (Rummagene). Names were converted to human gene symbols, whatever the organism studied; row order is not kept.

Column: DataSheet1.doc-0-Genes
Caption: Click here for additional data file
Genes (5): NKAIN4, INHBB, PLXNB3, FABP4, HOXC9

Column: DataSheet1.doc-1-Gene
Caption: Click here for additional data file
Genes (68): BACH2, UCHL1, C4A, OBSL1, HAS1, NPAS3, FGF2, TEKT3, AMH, CACNA1E, LRRC4C, IQCN, FOSB, CDO1, COL1A1, CDYL2, FGF19, AGPAT4, GRIK3, SEMA3D, LONRF2, KRT17, IGFN1, AR, INHBA, NTRK2, IQSEC3, CLDN11, GREB1, CORO2B, ABLIM3, SLIT2, FAT2, C3, NEFL, LY6H, TSPAN32, NGFR, COL16A1, APOD, NKAIN4, DRAXIN, SDK1, GJC2, MYH11, GPIHBP1, FNDC1, CLIC6, ADAMTSL4, FYN, RIMBP2, THBS2, COL10A1, RASSF9, COMP, DDR2, EPHB6, ERMN, SCEL, FAM184A, MGP, SERPINE1, AVPR2, HPN, FST, HAND2, BMP6, BEAN1

Column: DataSheet1.doc-1-Gene_1
Caption: Click here for additional data file
Genes (71): FREM1, DACT1, L1CAM, NTSR1, VGLL3, SLC14A1, GAS1, HS3ST3A1, C11orf21, BOC, EGR2, SPTBN5, TENM4, KLF12, COL22A1, ADAMTS16, ARSI, TBX18, NTRK3, RGL3, CILP, CRTAC1, ABCA10, MARCO, PLPP4, DPYSL3, RAB3B, CCDC8, EBF3, CNR1, SEZ6L, SFRP4, PLIN1, FSIP2, KRT6A, MEOX2, PTGIS, CHIT1, FDCSP, ABCA6, SOX2, PLXNB3, TCP11, LAMA2, AEBP1, PTPRN, ZBTB7C, PCDHB16, FBLN1, PMEPA1, C6orf15, KLHL14, KRT16, PNMA8B, SLC4A3, NELL2, TP63, TUBB2B, IGF2, RIMKLB, LTBP2, KRT13, RSPO1, ENTPD3, COL8A1, SLC34A2, CACNB4, PLXNA4, TSHZ2, SSC5D, DCLK1

Column: DataSheet1.doc-1-Gene_2
Caption: Click here for additional data file
Genes (65): KLRG2, FBLN2, MUC5AC, SMARCA1, ISM1, PDE11A, DBH, AQP5, ABCA9, KCNK2, GPAT2, TMEM132E, COL11A1, DPYSL4, CCL19, CHRDL2, TMEM130, MFAP5, CCDC80, CADM3, BMPR1B, CD300E, UGT2B17, SPOCK1, TNFRSF19, MYH10, SFRP1, KANK4, EGF, PCDHGA10, CHRDL1, PNMA8A, SOX8, SNCA, GLIS3, TCL1A, EGR3, SOX6, GAP43, CARD11, PRIMA1, BNC2, SV2B, GALNT15, ALDH1L1, DEFA6, CHI3L2, GLI3, PRICKLE1, DSG3, HSPB7, GFRA1, SLC39A2, SPRR1B, CNTN1, PALM2AKAP2, ZFPM2, CALB2, ZFHX4, APCDD1L, ALPK3, MATN3, HOXC9, KIF1A, ABI3BP
